Paper: PMC3166296
Gene lists read by software from the paper's tables and supplementary files (Rummagene). Names were converted to human gene symbols, whatever the organism studied; row order is not kept.

Column: pone.0024076.s004.xls-Rat_10v4-Genes
Caption: showed down-regulated expression in adrenal glands (A), bone (B), kidney (K) and liver (L) (**Table S4**)  Enriched functional terms of age-related genes with synchronous and/or asynchronous expression during the natural aging process of rats. (XLS)  Click here for additional data file
Genes (52): ADAMTS1, ALB, ANXA1, CAV1, CCDC80, CCN2, COL1A1, COL3A1, COL4A1, COL5A2, COL6A3, CP, CTNNB1, DYNC1LI1, EIF2AK2, EMP1, FASN, FHL2, FMOD, FSTL1, HMOX1, IGFBP5, INSIG1, ITGB1, KPNA1, LHFPL6, LOXL2, LTA4H, MAP4, ME1, MFGE8, MINPP1, MSMO1, NCOA4, NOL3, NPY, NQO2, NR1H3, PF4, RAPGEF4, RCN3, RETSAT, RND3, RYK, SCD, SERPINF1, SLC25A1, SV2B, TGFB3, TIMM10, TIMP2, TPM2

Column: pone.0024076.s004.xls-Rat_18v10-Genes
Genes (26): AGO2, ALB, ASAH1, CTNNB1, DYNC1LI1, FMR1, GET3, HIF1A, HIPK2, KPNA1, LIN7C, MAP1B, MAPT, MEIS2, MINPP1, NBN, NDUFA10, NFKBIB, PTMS, RAB1B, RETSAT, RND3, SLC25A10, SLC3A1, SPP1, WSB1

Column: pone.0024076.s006.xls-EOD-Genes
Caption: enriched just by a large number of genes with synchronous expression after anti-aging intervention (**Table S6**)  Enriched functional terms of age-related genes in synchronous expression under anti-aging caloric restriction and/or resveratrol. (XLS)  Click here for additional data file
Genes (72): AGRN, AHCYL1, AKT1S1, ARL2BP, AVIL, BCL9L, BMAL1, BNIP2, C1QBP, CASKIN2, CDC123, CENPQ, CHPT1, CPEB1, CTSC, CYB5R3, CYP27A1, DDX5, DNAJB6, DPP9, DYNC1H1, EHD1, EIF5, EIF5A, EME1, EME2, FLAD1, GGA3, GSN, HSPA5, IDH1, JUP, LAMP2, MAEA, MAP2K6, MMP15, NR1H3, NSMF, NUDC, PCDH1, PCMT1, PER3, PEX7, PPP1CA, PPP1CB, PPP1CC, PRMT1, PSMD14, PSMD5, PSTPIP2, PTTG1, RBBP7, RNF14, RNF167, RP9, RRAS, SDC4, SELENBP1, SNX2, SPEN, SPHK2, SPON2, SRSF7, STK11, STX7, TFDP2, TGOLN2, TMEM9B, TRPM4, USP24, ZBTB16, ZMPSTE24

Column: pone.0024076.s006.xls-SDLR-Genes
Genes (84): ABCD3, ACADSB, ACTL6A, ACTR5, ARID4B, AS3MT, ASAH1, ATF4, ATP5F1E, ATP5ME, ATP5MK, BNIP2, BRD2, CDADC1, CEACAM1, CERT1, CHKA, CLCN3, CLINT1, CNOT2, CPT2, CRAT, DNAJB6, DNASE1L1, EEF1B2, EME1, ENPP1, FASN, FBF1, GATB, GLUL, GSK3B, GTPBP10, HDLBP, HFE, HSPA5, ID3, INVS, JAK2, KPNB1, LAMP2, LRBA, MFN2, MNAT1, MRPL20, MRPL40, MSRB2, MTRF1, MYBPC3, MYOT, NDUFA6, NDUFB5, NDUFB9, NT5C3A, NT5C3B, NUDC, PCDHA5, PDAP1, PDK1, PIGP, PIGX, PLEKHA8, PNRC2, PTTG1, RALGPS2, RBBP7, S100A10, SART3, SHB, SLC30A1, SLC44A2, SLC66A2, SLC7A6OS, SMPDL3A, SPCS1, SPG21, STARD3NL, TGFBRAP1, TOM1L1, TRNT1, UGCG, USP15, VPS35, YWHAE

Column: pone.0024076.s006.xls-SDHR-Genes
Genes (132): ABHD5, ACAD8, ACADM, ACADSB, ACY3, ARIH1, ART3, AS3MT, ASAH1, ASB3, ATP5ME, ATP6V1C1, BCL2L13, BMAL1, BNIP1, C1QA, C1QB, C1QC, CD74, CHKA, CLINT1, COQ10B, CRY2, CRYZL1, CTSA, CTSC, CYGB, DBP, DCN, DHRS4, DMD, DNAJB6, EEF2, EIF5, ENPP1, FBXL5, FBXO21, GAB1, GALM, GFER, GLO1, GMDS, GNPAT, GSTO1, GSTT2, GTPBP10, GYG1, H4C8, HDLBP, HFE, HLCS, HSPA5, IDH1, INSIG2, KPNB1, LAMP2, LAPTM5, LGMN, LRPPRC, MAP1LC3A, MARS2, MCCC1, MED8, MID1IP1, MNAT1, MPC2, MRPS26, MRPS35, MRRF, MSTO1, MTRF1, MYOT, NAPRT, NDUFA8, NDUFB9, NFIL3, NPC2, NR1H3, NUDC, OPA1, OXA1L, PARN, PCMT1, PER3, PEX11B, PIGP, PITPNC1, PLEKHA1, PNRC2, POLR2E, PPP1CB, PPP2R1A, PRDX3, PSEN2, PSMB7, PSMD5, PSME2, PSME4, PSTPIP2, RAB18, RBBP7, RBM38, REPIN1, RHOD, RMND5A, RNASEH2B, RNF6, RRAS, RXRG, SGCB, SH3KBP1, SLC2A1, SLC30A1, SLC35B2, SLC44A2, SLTM, SMPDL3A, SNRPD1, SNX2, SUCLG1, SUMO1, SUPT6H, TMEM9, TOM1L1, TRNT1, UBE2M, ULK2, USP2, VLDLR, VPS26A, WDR1, YIF1A

Column: pone.0024076.s002.xls-FemaleMouse_6v1-Genes
Caption: above pathways occurred from 16 to 24 months in liver (LI) and thymus (TH) (**Table S2**)  Enriched functional terms of age-related genes with synchronous and/or asynchronous expression during the natural aging process of female mouse. (XLS)  Click here for additional data file
Genes (69): ACTR1A, ALAS1, ATF7IP, ATXN7, BCAP29, BHMT, BUB3, CASP9, COG4, CORO1C, COX10, CTTN, CXXC5, DAZAP1, DENR, DUSP16, ELOC, EXOC7, FGF10, FNBP4, FPGS, GPX1, GTF2B, HMGA2, INPP5F, ITGAV, JUP, LGTN, LIG3, MEF2A, MOS, MRPS18A, MVP, NCOA1, NEK8, PAWR, PDZK1, POM121, PRPF4, PSMA4, PSMC6, PSMD4, PTOV1, RBM15, RFX3, SCN3A, SCNM1, SLC25A12, SLC34A2, SLC5A10, SMARCD2, SMO, SMOC1, SMYD1, SPARC, STARD5, STRN3, SUCLG1, TCF20, TEX10, TNFAIP2, TRIM11, TSHZ1, UCHL1, USP27X, USP47, WASF2, XBP1, YWHAH

Column: pone.0024076.s002.xls-FemaleMouse_16v6-Genes
Genes (37): ACADM, APC, ATP5MG, BCAS3, BCKDHA, COMMD3, COX10, CXXC5, DDAH2, EXOC7, FIGNL1, FPGS, IRAK1, JUN, KCNK6, LIG3, LTBR, MRPL49, NCBP2, NCOA1, NHERF1, PDLIM1, PGRMC1, PRKRIP1, RANBP9, REV3L, RPS11, SLC25A36, SLC5A10, SMAP1, SMO, SNX1, SYT7, TGM2, TIMM9, USP27X, WARS1

Column: pone.0024076.s002.xls-FemaleMouse_24v16-Genes
Genes (12): ADGRL2, BID, BRF2, CHRNA7, JUN, MRPL49, RANBP2, RDH11, SGPL1, STAR, SYNGR2, TANK

Column: pone.0024076.s003.xls-MaleMouse_16v6-Genes
Caption: asynchronous expression from 6 to 16 months in adrenal glands (AG) and gonads (GO) (**Table S3**)  Enriched functional terms of age-related genes with synchronous and/or asynchronous expression during the natural aging process of male mouse. (XLS)  Click here for additional data file
Genes (58): ABLIM2, ADPRS, ALDH1A2, APP, ARPP19, ASL, ATP1B1, ATP6V1E1, CAMK2D, CXADR, CXCR4, DEPTOR, DIXDC1, DRG1, EHD1, ETV5, EXOC7, FBXL5, FCGR1A, FEN1, HAPLN1, HMBS, ITGB1BP1, KCNMA1, LIG1, LMLN, LRRK2, MACROH2A1, MRPL24, MRPS11, NDUFS5, NFKBIB, NOL7, NR1D1, PALM2AKAP2, PDAP1, PGAM1, POLL, PPP1R10, PPP1R12A, PRKCA, PSMA4, PSMC3, PURA, RBM5, RNF4, RPS11, SLC18A2, SLC40A1, SLC7A8, SMO, SNTA1, SPRED1, TRIM23, TUBB2B, WNT6, XPR1, ZBTB34

Column: pone.0024076.s003.xls-MaleMouse_24v16-Genes
Genes (18): ASL, BZW2, CTSD, CUL4A, DEPTOR, EHD2, KLF7, LMLN, LRPPRC, MRPL48, MYLK, PRICKLE1, PTDSS1, RNF7, SEMA6A, SPRY4, ZBTB24, ZP2
